Paper: PMC9576445
Gene lists read by software from the paper's tables and supplementary files (Rummagene). Names were converted to human gene symbols, whatever the organism studied; row order is not kept.

Column: IJG2022-9264555.nxml--Potential_targets_of_hsa-miR-15b-5p
Caption: and 59 genes were co-targeted by the three miRNAs (Figures 2(a) and 2(b) and **Table 2**  Target genes of the three miRNAsRAB30BCL11AZMAT3NEK10PPP2R2BCDRT1BEST3MTA3MPITMEM106ATMCC3SNX19PARP15TFRCDLK1TBC1D7GPR63SONSLC9A7BTBD9XKR4NOPCHAP1ZNF597PANK2MOB1BSYT9UBE2D3NRP2NCKAP1MBD1AREL1KIAA1549LRALGPS1SUSD6WAPLZBTB20CNNM2AP5S1JPH1MS4A7MASP1CTSHKIF3BGFRA1CD6ZBTB43TBL1XR1SOD2FLRT2ZNF544B4GALT1BRWD1RNLSSCN3BSLC6A4RBM23GLRXTGFBR3CCNT2
Genes (1131): ZNF534 C5orf22 DDX31 DEPDC1 GPRC5C SEPTIN8 CRADD RCOR1 TMEM198 PAX8 PCDHGA6 TCIM DCLK1 COL9A1 RBM5 REM2 SEC23IP CDC42SE2 SPATA6 PSME3IP1 KIF21B HS6ST3 SERPINB13 NRXN1 CTTNBP2NL PAX7 MT1E THRA C1QL3 CENPA PRRG3 FHDC1 NINL C10orf67 SPATA19 MARCHF9 ZMYND10 NSD1 PPTC7 BRI3 ZFYVE16 GCM1 CACNG5 RNF139 KIAA0586 ZNF704 PNPLA1 UBXN2B CAMKV KLHL23 NDFIP1 ITIH5 ZMYM4 GAL ITGB3 TMED8 RPP30 MAP1B UBE2QL1 CDKL5 CEP57L1 TRIM2 PVR AGPAT5 RLIM ZC3H10 CCDC179 TRIML1 PCGF2 ANKDD1A PDCD4 HMBS SCRN1 RALGPS2 SYNPO2 HMGB3 SNU13 INSC DR1 RAB10 CAMK2G JAGN1 TSTD2 IFT57 MYBL2 RSPO4 IRS4 PIGN CPEB4 SYN2 TRPM7 FASTKD2 NRXN3 IFNGR2 IFRD1 EIF1AD PLA2R1 COLEC12 SOCS7 GLB1L2 NOS1AP DLG3 FGF13 ARL11 SLC35H1 KLHL33 KAZN VPS37C CDK19 RANGAP1 CYRIB DYRK1A MACO1 CEP83 ABHD5 NIPSNAP3B TBC1D2 C1orf116 PHKA1 PTPRJ PIP4P1 ARL6IP5 BCR SOX3 SMDT1 SNIP1 CMTM7 RBM14 LOX MRS2 ZFP28 ACVR2A PSMD11 FAM91A1 NCEH1 KRR1 KCND2 GPALPP1 TPD52L3 PRMT7 EMP2 KDM2B TULP4 ARHGAP5 TTC23L DNM1 MLANA MCAT LAMC1 GPR15 CACTIN PRRC2B SSH2 KRTAP5-10 ABCC5 ATP6V1C2 CD164L2 IL2RB EPHB2 ATPAF1 UFM1 ARHGEF9 TENT2 CFLAR ZNF280D OTULINL AKR1B15 BCL2L11 LIN7C MBP RNF217 UGT1A1 EIF3M POLM POLR3G OR3A1 TTPAL ALKBH1 SLC45A3 MTHFD2 BEND4 ST8SIA1 MSANTD4 MCL1 LCN6 ZC3H14 LYNX1 ERG PSMD7 HSPB7 POU6F1 ZNF207 MYT1 YOD1 CHIC2 ID4 USP20 SLC35F1 TIMELESS LTO1 SLC9A4 LLPH SREK1 ZNF75A ICA1 FGF1 MEIS2 KCNK12 SCYL3 MOCS3 VPS37B CKAP4 SEPTIN10 NSMAF FOXA3 DTNBP1 HMGCR MME RHOBTB1 UQCRQ TMEM43 ZNF391 STK32C USP13 HOMER1 UPK1A LEPROT AR EFCAB13 EXOC8 B4GALT5 ASRGL1 PKNOX1 TCAF1 ACTN4 TBC1D5 CLDN12 OTUD7B GFPT1 KCNJ2 INTS9 FGF4 RPL11 NSD3 PRKACA GULP1 AKAP11 PABPC1L2B VAPA DNM3 ARK2C DGKK BSND GPX8 SBNO1 DCAF4 B3GNT3 RNF152 UBQLNL UROC1 CCDC186 ELAPOR2 CDH7 ZNF268 ZC3H4 FAM107A PMS2 CREM NDUFA9 ZDHHC2 FAT3 WWC3 CDC27 WDR82 COXFA4 POLA1 AKR1C2 SAR1A ZNF550 DMBT1 RASGRF2 BCL7A PRRG1 LIMD1 WFDC1 PBOV1 ANKRD62 BMF CD164 LPGAT1 AZIN2 SMURF1 TIMM10B ZNF177 C1orf216 RGS12 RAB31 OPCML TNNI1 NHSL1 PRND PLIN5 SUPT3H AFG1L ELP4 PDPK1 CLTC KRT76 TTLL12 MLLT10 RAP2B VPS9D1 SLC36A4 MYLK CTXN2 SBF1 LRRFIP2 RBBP6 SLC31A1 NEXMIF ERCC6 TMEM131L CIBAR1 CNPY1 BCL11B FREM2 TCAF2 NLGN4Y ZEB1 SPRYD3 CYLD CASTOR2 RBM25 PML JMY CREBRF DRAXIN C21orf140 CD209 PLA2G15 KPNA5 DDX52 NEUROD4 HMBOX1 CLSTN2 TMEM18 KCNA1 LINS1 SLC20A2 HOXA11 TTC14 MEAK7 IFNLR1 APAF1 CRYBG1 ZNF850 LZTS2 DAB1 UBE2E1 GOLGA7B SETD5 REXO4 FSD1L ENSA WASF3 RPGR PCYT1B CCDC191 CYRIA NUDT3 ATP1B4 PRNP PAPOLA DCLRE1C THRAP3 ENOSF1 ARL4A EPHA6 HELZ TMEM268 ASB1 PEX5L RELN SRGAP3 PTPN2 GREM2 CYB561 UGT1A5 HS6ST2 ZNF211 CFAP107 GRB2 ANO5 ZCCHC3 NFAT5 TRAPPC4 MCM8 DNAAF9 CACNG8 LYPLAL1 PANK1 RFX3 DSC3 CIITA ZNF197 SNRK CRX UGT1A8 PHOSPHO2-KLHL23 SHH RNF138 EIF4E MAP2K4 ETV5 NYNRIN KRTAP4-4 GALK2 RAE1 CDX2 SLC36A1 VEGFD NPEPPS LRRC49 ELMOD1 FARSB CCDC169 TMSB4X GATM TMEM70 ZNF362 HECA SLC38A1 RAPGEFL1 DOCK5 CAPRIN2 VASH1 AKAP5 HSPA13 VLDLR HSBP1 RFPL4A ABCA12 STX12 ST8SIA3 SLC30A10 CEACAM1 AGAP3 PKD2L2 TRMT5 MTUS2 DELE1 DDI2 RIT1 PHF20 MOB1A FAS BCAS4 ENAH CHST12 GDAP1L1 SEMA3E CD34 YTHDF1 HTR3B RTL10 GRM5 UGT1A6 PSME3 MIER3 NFIA MCF2L MARCHF8 LRRC75A MAMSTR BTG1 UBE3B RHOJ ZNF621 LYRM1 CROT UGT1A10 TSPYL5 IL3 TRDN TRMT2B SH3BP5 EEF1AKMT2 ANP32E ZNF382 MTHFS CMC2 ADAMTS5 SPART DRC8 DISP2 MGST1 FRK RNF41 TMEM179 UBE2N GLS2 EPX FBXL4 ARSA IGF1R GLT1D1 TTC38 MOB3B ZNF525 CFAP91 GNAI3 ATF6B PRKAA2 NTRK3 DIRAS2 DNASE1L2 CMC1 PDLIM2 PRH2 VANGL1 WFDC10A AGK OR2J2 GATD1 ZBTB26 BMP3 RAD18 LZTS1 WEE1 SCUBE3 MNT SACS WNT2 PRKAG2 SLC35D4 RECQL5 HAS2 SNRNP48 TMPRSS3 ALDH5A1 ASTL RAPGEF3 ILDR2 LAMTOR3 NLK KLHDC7A MVB12B ANXA2 LMBRD2 USP14 DPF3 PABPC1L2A RCOR3 BRAF GLUL DAZAP1 SPPL3 LAMA4 CALCRL SLC38A11 STRN3 C21orf91 CALHM5 PRKAR1A TAC1 TSPYL2 OR5M3 CEACAM7 DIO3 FGF20 EYA4 HAUS3 VOPP1 LZTFL1 STUM KRT73 GRTP1 ARK2N SYNJ2BP CLDN14 EIF4EBP2 MYBL1 PPP2R1B FUNDC2 JAK3 CST9L TEKT1 WDR72 PDF EFHB SCD CKS1B AMZ1 MMP24 HECW2 MKRN1 IRF2BP2 C1orf198 GTF2F1 SUGT1 ENTPD7 CUX2 MFAP3 ANKRD12 ZBTB18 TRADD RRP8 ZNF546 GCLM MIB1 SDHC C20orf96 LRRC27 DRP2 DTWD1 ZFYVE27 PRPSAP1 PIM3 TTLL6 CLPB CPEB2 ZC3H12C HAUS5 BRD3OS CDS2 CDIP1 TMPRSS11F TRIB1 MYLK4 NAV3 PLXNA1 RANBP6 CHD2 NTMT1 CHRNB2 ZNF578 XPNPEP1 LHFPL4 TMEM72 ZNF251 TNPO1 GET1 C2CD2 NFATC3 GFM1 NR3C2 ERICH3 ECI2 WNK1 CLEC2B HNRNPA3 ELL2 TREML4 NAPB PDE1A CCDC88C CDC42EP3 ACTR5 PLXDC1 FOXL1 OPRL1 POLR3F HEY1 ADAMTS17 SRRM3 SSR2 CCDC172 ENPP1 PIGX SMC1A CORO2A FAM124A ZNF148 HIC1 GTF2E2 GALNT16 PRKAR2A GUCY1A1 SRGAP2B TNS1 PRKAB2 POF1B TCEA2 CAB39 SNX9 PDE8B SLC9A8 RFPL4AL1 ADAR SYNE1 ZNF780B FBXO32 G3BP1 TDRP CLSPN TENT4B TYW5 BMP2 SUSD4 NIBAN2 SMIM13 ADAM12 SACK1H TMEM120B KLHL11 FAM13C PATJ SNCA SLC60A2 DSG2 MBD4 TARBP2 CAMK2B CITED2 TUBGCP3 TMEM107 HS3ST3B1 TMEM217 ZNHIT3 DCTN4 XKR9 FBXO17 NISCH ATP5MGL H6PD FOXK1 APOBEC3A SLC12A2 SPPL2A HBS1L KCNK13 COX19 SEC22B TSEN15 NRARP NFE2L1 TIGD1 OLA1 YIPF5 CCR1 ODF2 CHIC1 TLCD2 SHROOM4 LOC102723451 ZNF559-ZNF177 PCMTD2 FBXO27 ADIPOR2 LIFR TPM1 FAM76B RNPS1 C8orf33 ANKRD44 ZKSCAN5 OTUB1 HTR1B FKBP9 ZNF217 AGTR2 SPMIP1 GDAP2 NIT1 DEFB134 ENOX2 NEURL1B ANO10 DRAM1 DHRS7 CSTF1 ULK1 RBL1 CD99L2 SH3BP2 SKP1 UGT1A9 ZSCAN22 NR4A1 XIAP RILPL1 UBE2G1 ZNF112 VSX2 CCL13 EXOSC2 TUT7 TEF CASZ1 PIGM TOMM20 TNIK KLHL2 DRC11 NOL10 PLEKHA7 ADAMTSL3 SLC39A10 C15orf40 LCMT2 TRIM63 ZBTB41 SLC25A42 COL4A4 BAIAP2 UGT1A7 RRP7A FAM110C FMN1 ABCC4 METTL6 SLC19A1 DTNA CYP26C1 PLAGL1 BEX1 GRM6 TRIM71 GGA2 DUSP29 FAM184B PRAME PPM1L KRTAP4-11 RGS7BP MSH2 CLXN IL2RA SMAP1 SLC38A7 TRPC1 MYCBP MTFR1 SPICE1 HPCAL1 CDC14B SARS2 CNTN1 SMIM10L2A TRIM44 CEP20 ITPRIP OR10H1 SFT2D3 TRAPPC9 GINS1 PRPF38A WDR7 NF2 SLIT3 TBC1D2B UBE4A ELAVL1 TMEM248 PSMD5 NCOR1 NHLRC2 PEAK1 TMEM255B RETREG3 DNAAF8 C13orf42 KIF27 NCAPG TIFAB ST20-MTHFS ZMYM3 SPINT4 GJA5 CNKSR2 APOBEC3D RAB38 ADAMTS4 TMEM234 GBA1 VCF1 LIN7A FGFRL1 MAPK1IP1L RBMXL1 RPUSD2 ARPC4-TTLL3 SENP5 DZIP1 CTXND1 ARHGAP25 WFDC5 ZNF619 KDR SLC30A8 TOX4 CCDC125 ARMC1 RYK KCNRG BET1L APOLD1 TRIM38 SRGAP2C NONO RNASEL ACACA LTAP1 SELENON RPS6KA3 SLC2A14 BCL2 CMTM3 SPTBN1 ORC2 HNRNPCL3 THY1 EPM2A TESMIN CCNB1 ABCG8 OSBPL9 CTSV CCDC28A PEX26 TXNDC5 LDOC1 ZNF74 EPSTI1 AGPS AP3M2 CEP128 BLMH CPD RIMBP2 ZFP82 STAU2 ARSL AKAP12 SORD PRAMEF8 INPP5F FGF10 CREB5 NTS MBOAT7 PAX9 RPL28 MICU1 DNTTIP2 LRP10 MYO1E NCOA3 SLC8A1 ZNF331 SZRD1 SAP18 PHTF2 SYAP1 OR2A14 OR1A1 PRPF38B NIT2 FOXP2 DDHD1 FOSL2 KYNU CRELD1 PPIL6 ZFP37 NDRG4 AMMECR1L USP54 NUTF2 TEX19 INPP5K LCE1E AKT3 EIF4G2 RNGTT ARL8B SOX9 NTN4 PPP1R3G TVP23A CORIN DLGAP2 FAM3A ZNF322 ARRB1 TDRD1 PEX14 ADCK1 TIPE1 NEO1 BNIP2 MRTO4 CHRM5 GOSR2 ITGBL1 MAPK9 KCNK6 ZFP1 SLC9A9 BLOC1S6 N4BP2 MARVELD1 SYNJ1 INPP4A TRA2B LAMC2 SNN AMMECR1 OR1D2 SYT7 KRABD5 CARS1 PGPEP1 CCDC171 STK38L JRK ELF1 FBXO41 MAFG RASSF3 BCL6 GNAQ MAP4K2 COL5A3 AKT2 TBC1D16 ASB16 IQCE TMED10 TGFBI ZNF124 CISD3 SESN1 KIAA0513 EYA3 P3H4 COG8 CCN4 PCED1A CEP250 PAICS VAMP7 SH3RF3 ELOVL5 NPTN PRMT8 DPP8 DNAJB2 EIF5A TPRG1L ELF3 SLC2A10 SLC7A14 CERK COIL PLXNA3 BRD3 CACYBP HEG1 ZNF501 GALNT14 B3GAT1 CCDC157 RNF169 AKAP6 LSM14A STXBP1 ZFHX3 TRAM1 CACNB2 STX17 SYNJ2 ISM2 PIWIL1 NFKBIL1 FAM120A GOLGA3 CNTNAP2 RHOA VIT FARP1 ELOC U2SURP RWDD1 ABCA8 TBCEL FAM13A DIRAS1 ODF2L DCX GIMD1 PPP2R5E GRIA1 PTPN3 ATP8B4 IDH3B RIMOC1 NIPA1 PHKG1 LDB3 SOX11 DNAI4 LGR6 AARS2 TSN THBD MOK SLITRK4 ZFP91 FAABTP TWNK OXA1L CYB5R4 PARP14 GID8 GABPB2 WBP11 LRRC7 BLTP3A MGAT1 NR3C1 VASH2 ATXN7L3B SPATA17 TCEAL6 SRXN1 NPTX1 GABRR2 CACNA2D1 TTYH3 STPG4

Column: IJG2022-9264555.nxml--Potential_targets_of_hsa-miR-16-5p
Genes (455): FBXL7 COG5 CLEC12B MIOS FCN1 SLITRK6 ERBIN GADL1 SPDYE1 IKZF3 ELMO1 G6PC2 LNX2 KATNA1 ITSN1 MTMR3 TSR3 AICDA TENT5C TUT4 GOLPH3L NWD1 TPGS1 RAD9A CMTR2 MGAT4C TMEM158 PAX5 PLPPR5 ANO6 ATP2B3 DENR AKAP7 MN1 AGFG1 MAF TBC1D14 ARFGEF2 LYPLA1 DEDD PIM1 MAGI1 CYP3A7 ANGEL1 TRPS1 TRIP12 DAZAP2 PLEKHM3 OR56B1 RANBP3 SOCS2 CMTM4 SRP72 FOXE1 SLC4A7 SP8 PXDC1 PRXL2A RIMS2 GDNF IRAK4 FGF5 DCTN5 GFOD2 MCU SPTLC1 PSAT1 WNT8A WDR43 TNFRSF10B PAFAH2 PRR5L COPG2 ZKSCAN8 SLC39A1 MID1IP1 PHACTR4 KIF13B JADE3 GTF3C4 DHX8 TFDP2 SLC6A3 GRIN2B GP2 DUSP12 PLAAT3 DCHS2 SNX12 ZNF383 DCUN1D3 HMCES OSTM1 OMG PLEKHG4B ZDHHC23 APOBEC3F DDX6 NCF1 CDC5L CCDC81 KMT2C ANKRD42 CD80 DNAJB6 ZNF843 NBR1 ASAP2 MAP3K7 SYNPO ATF4 TRPM3 MRAS ELL ZNF468 RPL10 UBE2J1 TMEM26 EFHC1 GPR161 POTEB3 CEP78 CLDN18 LONRF2 NCOR2 ARL10 MTMR9 CTSG RTL6 PHLPP2 RINL TCHP GPX7 FBXL20 ZNF341 NHLRC1 INSYN2B YKT6 MINDY1 SMUG1 PISD ZNF880 HNMT NEK9 OR6C4 CRCP OTUD3 GATC EHF DMTF1 SUMO3 HPSE2 SCAPER THUMPD1 VWA2 GHR SAV1 TSHZ1 PLEKHG3 GXYLT1 NTPCR KRAS CLDN1 WDR4 PABPC4L TCFL5 CNR2 LOC102723996 NT5C3A COL20A1 CDC42SE1 JPH2 SYT15 CDX4 FBXW7 TPRG1 RTRAF PPP6R3 CHST11 NKX3-1 EFNB2 KCNMA1 PACS2 FCRL3 KCNG3 ANKIB1 ILF3 SIAH3 SKIL DAPL1 METTL15 ROBO2 TSC22D2 PCSK1 THSD4 STK32A VEGFA PARD6B NMBR TPP1 GCK NRBP1 AK2 COL4A1 ATP7A CBR4 PLEKHJ1 CCNJL NUP155 FCRL2 VAPB NGRN BACE1 PREP KIAA1958 CISD2 COL12A1 MRTFA IGF1 AHCYL2 SPHKAP GNA12 IRF2BPL GABRQ ZNF417 LCA5L MBD2 ZNF84 DGKE HEY2 CREB3L2 CD151 C9orf85 HNF4G SPARC DHX33 UROS ETV1 HIF1AN UQCC1 IPPK TMEM143 FOXA2 PFDN5 C19orf44 SESN2 PTGS1 RUNDC3B SCN9A IRAK3 TPD52L2 RBM7 TAF15 SLC4A4 VPS50 GOLIM4 ZNF181 LRRC55 TUB RPAP2 SERINC1 TTC34 EXT1 KLF12 MAPK13 TEDDM1 RRAGA CLDN2 TMEM132B UBXN7 CIBAR2 NEU4 RNF157 NEBL SH3D19 PPM1D PPM1E FBLIM1 OR56A4 MOB4 PARVA TRIL HNRNPR LUZP1 HNRNPH3 GMEB1 HYAL1 OR2T33 HOXD10 ZBTB2 ZDHHC14 PARN IER2 MSI2 TENM1 AMER1 ZHX1 ATG13 EDIL3 KPNA6 ASTN2 RAB11FIP4 METTL21A ING5 FBXO42 AP1G1 LCOR BEST4 ZSCAN12 RRP1B CYB5R5 MRPL30 EEF1AKMT4-ECE2 NAIF1 NCS1 AIG1 SLC25A15 TTC28 SRPK2 LY75 ITPR1 PGAP2 MINDY2 USP32 TTC7A SALL4 KLHDC2 DISC1 CENPW VCL CCDC177 GIGYF1 CNKSR3 WASF2 HERPUD1 WDR44 NFILZ PDLIM7 AAMDC ZNF827 PHF20L1 ZNF326 CCDC40 TRIM4 KIF13A C10orf105 GPX1 PLEKHD1 DEPDC1B RASSF2 HMGA2 DNTT TLCD4 SH3GL2 SERPINI1 SEC22C SLC30A6 LOC102723728 NCOA6 RDH10 CDV3 ZNF587 ING2 KCNJ15 NEU1 MED15 DEPDC4 CHST7 ESR2 ADAM22 RAB11A IGSF3 DUOXA1 GUCD1 COG3 DNAJC5G STOX2 RNFT2 SPDYE21 UBAP1 ARHGEF7 OR4N4 OR5A1 TXN2 A4GNT SPDYE2B RPS24 VPS39 KIF1A VSIG10 SLC30A3 HGSNAT SEC61A1 MATN4 PRSS22 DNPEP POLR3B CHCHD7 SPDYE6 JAZF1 SLC7A2 EIF4B GAPVD1 LMO4 PRIMA1 MACC1 DMPK DICER1 CARD19 KIF18B FRS2 TRIT1 AGO1 PGBD4 LMLN MEF2A DMP1 NCKIPSD NATD1 ARHGAP6 APOOL CD274 PSMB2 GPR55 SVIP IP6K1 MED20 TMCC1 SH3RF2 CENPO BMP5 OPTN KCNK9 SLC10A2 SLC47A1 SLC6A11 TECPR2 NPTXR PIK3IP1 PGR ITPRID2 CEBPZOS DDX50 POLDIP2 ZNF791 POLR1B IGF2R RPS14 WNT10B SNX27 USP6 CORO1B NOMO3 POLR2J3 TSSK6

Column: IJG2022-9264555.nxml--Potential_targets_of_hsa-miR-184
Genes (1131): SCYL2 NUDT4B RAB11FIP5 CCDC77 PRR18 CHST2 WDFY2 CCDC50 ZNF562 ADNP2 IKZF2 PAPPA SIGLEC15 GOT1 TIMM23B ATG14 LIF USP38 DDAH1 CARHSP1 KCNH1 FOXJ2 SAMD9 DLGAP4 CDK15 NXF3 ZNF771 VTI1B ERI1 PBX2 CNDP1 TPST2 NHEJ1 TGFBR1 LYZL6 POLR3D SLC71A2 CYCS SMC2 SAXO6 ACTN2 SAP130 DNAI1 CAMSAP1 DLD SEMA4F MYPOP NANP LARP1B KAT7 PIK3AP1 ST8SIA5 IPMK GDA RC3H1 GPR65 EN1 CDH6 STAMBP QDPR HOXA13 PARG NUDT17 TMEM98 WNT2B FUT1 CRIPT MAP4K4 SULF2 GRK6 EMB SIX4 CBL DMAC2 ZNF365 CRELD2 THAP11 TTBK2 ZMYM1 PDE10A CFL1 CACNG6 SLC25A25 CDC20B SNCB ABL2 DAND5 TSPAN5 UBL4A TIA1 ASTN1 STEEP1 SDC4 FXYD3 ZNF141 CCBE1 FOXN3 ANKRD23 PRKACG LIG3 ANKFY1 ORMDL1 CCNDBP1 GSTA4 RASAL2 MTF1 TRAM2 SLC1A2 PPP6C AJAP1 UHRF1 RNF14 EEF2K ZNHIT6 COG6 ZNF346 PTPRG ZNF343 NFIX HP1BP3 PLXNA4 TOP2B ING3 ADAM28 EXOG PCDH15 MBTD1 ZNF664 KRTAP10-4 GOLGA8M PHF14 ADCY5 CPT1A AQR DCP2 THOP1 EXOC5 CSF1 TMEM9 PDGFRB YWHAG GOLGA8T KCND3 CCDC13 RPGRIP1L PKHD1L1 MON1B SASH1 GPATCH11 PARP9 ZRANB2 ZNF776 ZNF324B RAB21 AK3 PRRX1 ZDHHC6 REL BANP SFRP4 GDF7 EPB41L4A UBE2V2 CTF1 PTMA TTC8 PDHA1 ZNF792 KIAA0040 SPIN1 MS4A6E CILK1 SOCS4 AURKB CCL22 HACD3 RABL2B TRAF6 BMPER ACTMAP IFNA8 TGFBR2 SERTAD2 GABRG3 NAGK SGK1 CBX2 SUPT4H1 UGT3A1 ADAM23 TCEAL7 NUFIP2 MBLAC2 ATL3 SPTLC3 INTS3 ASAH2 NAA25 A1CF SEPTIN9 PPIH MLLT3 MGME1 ATP5F1A CRTAP MPZ LRPAP1 RPS6KB1 GABRE ERC1 RGMB PDCD2 VWC2 ITK MMAA BBX SLITRK2 RPH3A IFT74 LRRC8C TRAPPC10 CYP11A1 TMX3 UTP15 PGLYRP4 LPCAT3 MED22 PHC3 NME6 ZNF253 BLNK FAM216B APCDD1L CPSF2 VBP1 ZBTB35 CDC25A UPRT ATXN7L3 PTTG1IP BOD1L2 LARP4B HSPBP1 SLC25A24 BCL2L1 KIF17 FBXW2 SPRY3 ZPLD1 PCDHB15 DMAC2L AOC3 SEPTIN3 OR56A1 OTUD5 ZNF451 DLG2 FAM234A CYFIP1 FHL2 TPPP3 ABL1 PKP1 ADCY6 TBX15 PLEKHB2 ATXN3 GATAD2B PDGFB LRRK1 CYP27A1 DPYSL3 DKK3 HOXD8 ZCCHC24 AAMP ITPRID1 EFTUD2 LRRC8A ERBB4 DYNLL2 CNIH3 TPRA1 IKZF5 BBS12 CDK13 CCNY RIC3 RTL9 ADAMTS12 PUS7L RNF38 MTURN FOSB CIRBP BIRC6 TXNL1 MAPDA GALNT11 STOML1 PLCD3 LSAMP CALM3 AKAP17A BOK C5orf24 FBXL3 KRT6B SLC66A2 TRMT61A SUDS3 C1QL4 PRKG1 SLC24A2 BAP1 ZIC4 TRIM9 SF1 DOCK3 ZNF250 ZBTB44 SEC14L3 RAB4A PITPNC1 KBTBD11 MINAR1 MXRA7 ZFC3H1 PCNP SLC35E4 LYRM7 ZNF517 UBE2U CCND2 RCN2 ACTR8 CYP1A2 LIN9 SFXN3 PGK1 MKNK2 CEP290 ANKRD52 NT5C2 KCTD14 ZNF585A MRPS11 CADM1 SPOCK2 USP8 MSR1 GPC4 ATF7 OAS1 ZCCHC17 HOXC5 LARP1 AMER2 SRRM4 ADGRL3 USB1 SLC6A1 PCBP2 GDPGP1 LMCD1 NIBAN1 VPS52 FBXO25 LRIG1 ST6GAL2 GMEB2 WIPF2 IL18R1 ATP4B NUCB2 BSN RNF2 RABEP1 SLC1A1 ASAH2B ZNRF3 PCMTD1 ADAT1 NIPAL1 ATP6V1C1 HMX2 JOSD1 OR2L3 SLC16A3 UBR4 PTCHD1 KLF13 LRRC47 RAC2 NLGN4X GLYATL2 AP4E1 PAOX ANKS6 ARL5A PRKCB PDS5B CCDC163 ADGRF1 DSC2 PLN PDCD5 CERS2 IDO1 LAPTM5 FGA SERTAD4 ZNF496 B4GALNT2 VTA1 SCD5 PPP1R18 FERMT1 ATP5MC2 FOXD2 MARCKS NCCRP1 GREM1 CCNP ABCD4 QRSL1 RPS3 TTC21B ACTA2 DYNLT3 CKAP2 ZNF536 NOL11 B4GALT6 GIPC2 TAF11 ERG28 TMEM237 PSEN1 TXK SLC35A3 RPS6KA1 RAX RASGEF1A RAB41 KLHL26 FKBP5 ZC3H12B TNNC1 DAPP1 POMT2 UNC45B MLLT6 KLRF1 ARPIN ZFP3 SNAP25 MMP16 MANSC1 DCAF5 PTGFR KRTAP5-2 OR2H1 PLAGL2 NXN PIGL ABI1 TMEM242 CACNA1C CRK RPS6KA5 SYT13 CCSER2 NMNAT2 SNX8 SIRPA NDEL1 AQP7 HPS5 ASB13 ART4 PCDHB1 CA12 ARGLU1 VSTM4 MOSPD2 ODAD1 EPS15L1 BFSP2 ELF2 MTSS1 TMEM245 LAIR1 UBA6 IYD OSCAR UMAD1 PYCR3 RETSAT POU2F2 TP63 CHRNA7 KLRB1 CEP97 DGAT1 POFUT2 AAGAB ZNF479 KCNH5 GPD1 CLNS1A MPZL1 INSIG2 ZNF532 MLX NKAP UBE2B TXNDC17 ZNF594 KCNT1 TAB3 VIPAS39 THAP6 ZBTB10 SH2D1A TYSND1 RAB42 BAALC C5orf15 RAB7A L2HGDH IRS2 PCDHB14 COA5 SUFU SLC5A1 BCAS3 ATE1 MPHOSPH6 CANT1 ZNF774 OR10H5 SDE2 SLC2A13 POLQ EFCAB14 SPA17 NOVA2 TUSC3 ZNF761 PRCP SECISBP2L HERC3 OR1B1 CEP152 KMT5B TSPAN18 TMEM273 ERGIC2 COL4A6 UBXN2A FRRS1 NDP CNIH1 SEMA3B BCAT2 GNAO1 CLCC1 ZDHHC24 KIAA1143 XCL1 UBE2D4 ERCC8 CAMK2A SMYD1 CUL4A KLK11 CD96 DNAJC3 RXRB PIK3R1 OR4K17 TROAP CCT5 SLC35E2B PNPO CNGA3 PSMA4 STOM BDKRB2 GLDN PHYKPL ARHGDIA RPP25 CSF1R GMFB CHML KRCC1 TINF2 PHB1 PLBD2 FZD3 DLX1 SENP8 ZNF287 CRNKL1 TIAM1 MDH2 FAM171B OLFM2 GJB7 HNRNPC STX6 LILRA1 NFX1 NODAL ANKRD46 FGFR1 NHP2 LITAF RARA ZNF10 CYREN ZFPM1 CEP89 PRXL2B PRICKLE3 CTDSP1 GDI1 ATP2A2 RNF144A FAM168A C1QTNF3 ACAD8 ZFP36L2 BTBD3 JADE1 RUFY3 ARCN1 ERAP2 CNFN DHRS1 NAA50 POTEI GPR135 SNX31 PMF1 ALDH2 SNX22 CD40LG KLHDC3 SLC39A9 ESYT3 ZNF484 SLC66A3 EDEM1 CLU FBXO7 SMIM10L1 DLG1 GABRB2 ZDHHC21 APBA3 PRRC2C GPRIN2 SPP1 MED28 BLCAP HSPA1A KIAA1671 CCDC198 SRGAP2 ASPH ARIH2 TRIM33 HDAC4 NUDT4 FUT9 HOXB13 SRC COL22A1 RNF227 FKTN ZNF891 SLC18A2 GLP2R ZC4H2 CHCHD5 PTPMT1 ARB2A CALCOCO1 SOX5 MAGT1 PPP1R37 SOX8 HSPBAP1 SNTG1 OR2A5 CDS1 SYNE3 MYMX CNGA1 TNRC6C IQUB EPM2AIP1 EAF2 SPEF1 SLC25A37 SCML1 CEP350 PHIP RNF103 DNAL1 IDH3A MTUS1 PCYOX1 PDZD8 COMMD7 KIAA0319L SPIRE2 PPM1F SMIM5 HDGFL3 STRADA RBMS2 B3GALT6 CHRM3 LIN52 COBLL1 ZNF514 ASB6 SNRPD3 POLA2 BIN3 SERPINA1 VDAC3 NAA15 PYCR1 ERF GRB10 AMPD2 OGA ARSD PIK3C3 ANKRD54 MYL3 DIDO1 NDST1 AGFG2 GADD45GIP1 SSR1 GPR119 KLF16 MAP6 ELFN2 RTN4 PATE2 DCTN6 KIDINS220 NAA35 MCC PDK2 FBXO28 IL21 ABHD12 ASIC3 CCPG1 P2RX6 TGOLN2 CCAR2 CRISPLD1 SH2B3 NOTCH2NLB ATG2B EPCIP STK25 MGRN1 PDE7B HIPK1 YWHAB RFT1 ZNF558 ADGRL1 GNAT1 CDYL2 ELN RUFY4 KIAA1217 SDC1 GTPBP10 NOS1 RIMKLA COQ8A SRGAP1 OR7E24 BORA SLC13A3 MEGF11 ESYT1 MEF2D SV2C TOM1L1 PHF3 DBN1 IER5L G6PC1 MON2 OPN5 CHST14 RORA GRAMD2B ZNF512 CCT3 DDX51 CTSB KCNC3 CCDC190 RMND5B CD99 CCL4 BRF2 SLC26A2 NRG1 GOLGA8H ZNF214 USH1G GABBR1 LRRC28 CNOT12 PAX1 SSTR3 ZNF426 IRGQ ZNF845 DBNDD1 HSDL2 DBF4B CRISPLD2 MLYCD PTPA SLC25A28 INA CXCL8 ARTN C20orf203 TRIM39 DGKB MYADM ASAP1 ACSL1 TSLP SPRYD4 TRIM6 LIPA PLPPR4 STAT1 BRD4 PTPN5 PXT1 PCYT1A CDH18 SKA2 KBTBD8 DRG2 CNOT9 ZYG11A CNP TAF1 NUP50 PPP2CA ACP6 HPSE KLHL36 TNNC2 NSMCE1 CDC25B BAG5 SPOPL DYRK3 LRP6 MAP7D3 PIAS2 LRIT3 TIGIT PODN MAFA ERN1 ZNF304 TRIM40 SPC24 CHRD SSH1 HECW1 CAPN6 WNT5A FRMD8 TTC7B FYCO1 ZNF236 FEM1C MUCL3 WRNIP1 PHF24 VPS4A HOMER2 SLC46A1 RIC8B KIF1C NLN ACHE PSTPIP2 MDM2 ORAI3 NACC2 BCHE CERT1 MPLKIP ZC2HC1C HHLA2 ZNF429 GSX2 ITM2B SNX15 AGPAT1 RABL3 GNG4 CST3 CWC25 ERVV-1 GRIN2A NKD1 SSR3 PCDH19 SYT17 MORF4L2 USP37 GRWD1 TADA2B USP31 ATG12 GANAB CDIN1 CHRNB1 CRKL GLI2 BIVM CALCOCO2 PI4K2B SGMS2 OGFRL1 ADGRA2 TLR5 OR10G3 RASGRP4 CYB561D2 EMSY ST13 SHQ1 ADH6 EIF3J CHD1L NUP62CL KLF3 DPY19L1 NOTCH2NLC KAT2B TRHR SLC41A1 FIS1 LMOD3 CHD4 FOXP4 NRGN LIPG CD226 BORCS5 CD38 INCENP AP1S1 LCORL C2orf68 ADAM19 ELAVL2 SETD1B MAFK RHOH TLR4 SS18 MAGI3 CC2D2B TRIM32 TMEM269 RNF8 FTCD LY6G5B MTR ABR SND1 MRPL17 RCN3 AGBL1 KLHDC8B IFT80 L3MBTL4 SMC6 ZBTB8A OR2G6 TNRC6B HTT NUDT13 NYAP2 YRDC CDKN2AIP ACRV1 DTX3 SNAPC3 LSS MR1 OR2V2 CYP4A11 FGF14 CEP41 OR52E4 NIPSNAP1 ZNRF1 SHB RAD54L2 TLE1 USP2 CACUL1 NAGA HOXB5 KRTAP10-5 KPNA1 GPX6 KLF7 TRIM27 WDR35 VSTM1 CCDC141 ZNF24 BICRAL ZMIZ1 LRRC14 ZNF25 ETFDH NT5C1A CNTN2 HEPH TXNDC15 DCAF10 ARHGEF37 TLCD3A ENTPD1 AP3M1 CBR1 M1AP NUMB PTPN4 LANCL3 SHROOM3 SYCE1 SMARCA5 COPS8 CLEC4M PTGES3L APTX PSMD12 SLC35G1 ATP2B4 NDUFA10 ZNF707 CTCFL CHFR GOLGA8K SHE GLRB KCNE3 NKIRAS2 TMEM41A MED19 XG CNOT6L ZBTB33 MYCN CRYZL1 PSMC4 TNFAIP8 ERRFI1 ABLIM1 ZBTB3 DMAC1 ZIC1 CDK2AP1 DNAJC15 KDM7A OR2J1 NAALADL2 HMG20A PHACTR1 RELCH MTMR10 KLF6 SMIM21 CALM1 FAM199X KRT38 DYNAP OSBPL3 ARFGAP2 HSPA12A TMOD2 PSMD13 TMEM97 BCLAF3 KRIT1 NPHP4 RBM15B STIMATE SCLY PAFAH1B1 SCO1 PPM1K OPRM1 PLCXD3 ZXDA FAM156B TCF12 ARL6IP6 TFAP2B AHR

Column: IJG2022-9264555.nxml--Potential_targets_of_hsa-miR-15b-5p_AND_hsa-miR-16-5p_NOT_hsa-miR-184
Genes (192): PSD2 DCAF8 CALML4 RAD51D PELI2 OR4N5 HSPA4 GPR174 POU2F1 TTC1 RBFA FRMD6 EIF1 NDUFB5 SMAD2 ANAPC16 SPDYE13 TLE4 PXMP4 SEMA3A CSKMT MECR PROK2 HEMK1 CPEB1 ZNF398 ORC4 ANKRD34C SH3BGRL2 XKR5 EPN1 IMPG1 KPNA4 RCL1 GPRC5A CHEK1 ARHGEF12 UTP25 SLC2A5 MYO6 MCTP2 SULT1B1 KIF1B USP49 TMEM38A ABHD2 TRERF1 LANCL1 CLOCK RAP1GAP2 C4orf54 CXADR MCRIP1 NKAIN3 CCDC144A NEK6 GBP4 TK2 ADD1 MBNL2 ANAPC13 FOXP1 SPDYE17 ARPP19 ABI2 ERAP1 CD44 CNR1 RPL13 CTSC ACER3 PTPRQ GOLGA7 SPDYE8 BIRC5 PDK1 SIAH1 SREBF1 REEP3 RAB9B RACGAP1 PALM2AKAP2 CAPZA2 PIAS1 EPB41L4B MPDZ CUL3 ACOX3 YWHAZ HOXD11 CHMP4C SLC35E3 RCC2 VSNL1 B3GNT2 GOT2 GAB1 SPDYE11 SEMA6D NFIB LRRC63 RGS3 PPARA SPDYE9 XPNPEP3 MGST2 CASR SNX13 GLYCTK GALNT12 TRHDE DENND5A PHACTR2 DBF4 PAK5 HPCAL4 ZNF436 IFT140 SRP19 CCDC6 OR6B1 IL21R DLST STS PRDX6 PLPP6 DCAF12L2 CCDC134 FAF1 MTCL3 NUP107 PGLS NCBP2 BTLA GFI1B MACROD2 RDH12 UBE2V1 NUPR1 KATNAL1 SPDYE14 SERTAD3 KIF5C SPC25 SLMAP SMIM10L2B POLD3 DCUN1D1 PRKAG3 SRPRB NADK2 PNISR ATG9A ALKBH3 MALT1 SART3 ATP2B1 STT3A PAK3 ACSL4 TRIM56 RAB3IP STAMBPL1 TF FAM241A CCDC85C PTAR1 INTU MRRF GIT2 BRCA1 IRAG1 TPD52L1 TAOK1 CX3CR1 PCDH9 ANKRD33B KIAA0408 OR14J1 TTC13 POLH RAB44 SPDYE15 PRDM5 GPR26 PEDS1-UBE2V1 AAK1 CSNK2A1 UBE2I CDC37L1 KARS1 TGFA

Column: IJG2022-9264555.nxml--Potential_targets_of_hsa-miR-15b-5p_AND_hsa-miR-184_NOT_hsa-miR-16-5p
Genes (250): GPAT4 CYB561D1 RUNX1T1 ARL17B HIGD1A JAKMIP3 SEC24B KIF6 ZNF641 MAPRE2 MMS22L OPA1 CERS3 PCDHA4 BMP10 UBE2L6 EIF2AK2 KCNK10 SLC28A3 TSHZ2 CD55 MRPL42 NCAPH ENTPD6 FAM169A MTERF4 NCOA2 NHSL2 SKA3 TMEM235 PITPNA PSMF1 ZNF605 TRAK1 CNTNAP5 MCTS1 TMCC2 HDAC9 RPRD1B SHTN1 XYLT1 CELF2 MRTFB ARHGEF6 STK24 ADCY1 PTGIS NFASC ZNF639 KLHL7 SPTLC2 RAB35 ZFP90 SNX30 BMPR1A ADNP SERF2 AFF2 NAT9 PDP2 ADD2 PRICKLE1 DHFR SFMBT2 ZNF81 DNAJC10 B3GALNT1 TMEM127 TBCD ARHGEF3 BNC2 FBXO3 ZNF507 PLCB3 NEMP2 RSPO3 VMA21 ZNF701 ZNF778 HTR4 MRPL19 CALU BMP7 GABARAPL1 IDE SLC26A4 SCIMP RAI14 VCPIP1 ADCY2 WBP2 NFATC2 CUX1 SEC22A VSIG4 UQCRB FAM131B PTCHD4 KCNK5 ZBED3 TAF1C SPECC1 WDR5B ZNF442 PI4K2A CTSO TASOR CEP43 AUTS2 LYSMD4 FSD2 CTBP2 OR10A6 LRCH3 PRKAR2B SAMHD1 TTBK1 OPRD1 KRABD2 KLRD1 BACE2 PPT1 SRSF10 APBB2 KLHL18 CSNK1A1 ADCYAP1R1 PRR11 HAPLN1 NBEAL1 ZNF276 HNF4A QSOX1 DNAJC27 CLUH XRN1 ERMAP MTO1 PGM2L1 INIP IGSF9B SLC9B2 ZBTB37 ARFGAP1 EML1 CCNYL1 ALDH1L2 OR7D2 GPRIN3 ST6GALNAC3 RPS6KA2 HHIP EXOSC6 PAG1 LPP ZNF142 MBNL3 TIPE3 PLEKHO2 GNA13 RSBN1 ZNF577 LMBR1 AP4S1 TPD52 KCNJ5 REEP1 SSBP2 NOP9 HAPLN4 SMAD4 EYA1 ORAI2 AMOTL2 UVSSA YTHDC1 TMEM164 ZBTB4 ELP2 MLEC LNPK LDLRAD4 IL17REL TMEM178B OTUD4 LSM11 OR8D1 DBNL STX3 OTUD7A FAM107B YPEL5 EPB41L5 QKI CCL28 CECR2 SPIN3 DSE MAPKAPK5 GABRA1 PTDSS1 RBM48 STX1B SLFN12L SLC2A3 ZNF555 USP47 MKLN1 SETD7 ZNF652 DSTYK STRBP CTDP1 TTC39A INHBC SIN3A PRPS1 FNTA CBFA2T2 CLVS1 ADPRHL1 PHLDA1 SHC3 GAS7 PDCD6IP TOR1AIP2 RBBP4 ADO ARNT2 NPY4R2 EIF4E3 FAM204A MRPS5 PTCD2 ZHX3 CDH19 RNF213 APOL6 RUBCN KCTD1 EEIG2 CBX5 DCAF7 GUCY1A2 RNASE10 CNNM3 THAP2 LRRC3B RHBDL3 PITPNB

Column: IJG2022-9264555.nxml--Potential_targets_of_hsa-miR-16-5p_AND_hsa-miR-184_NOT_hsa-miR-15b-5p
Genes (92): XPR1 HECTD4 MAMLD1 PDXK TMEM154 CACNB4 TRA2A SURF4 ACP2 SLAMF1 RUBCNL ONECUT2 SLC11A2 LIPH GFOD1 MTMR11 OPN3 HMGXB4 GALNT7 XRRA1 IRF2BP1 CAMK4 NCBP3 PEG10 CNTN5 FBXW8 GJD3 DIXDC1 RAB3GAP1 TMEM183A KSR1 KLHL3 USP25 RNF150 ZXDC KLC1 MANBA UBFD1 GSPT2 RGS4 IST1 GALNT1 SLC4A8 C1orf21 GNB1L HNRNPDL PDK3 SLC30A7 CYSLTR2 METTL8 PHKG2 STC1 PTBP3 FMR1 CREB1 TXLNG RAB23 CDC42BPA RAB3B IRAK2 FAM149A TTC39B RBFOX2 ZFAND5 TACC1 ZRANB3 ASXL1 EZH1 ATXN1 RAD9B RXRA WTIP EIF5A2 ZBTB5 ABO SEC14L5 VMA22 CCL4L2 TLR6 BIRC3 ARL3 FXN CCDC80 SEMA4D LOC112694756 SRPK1 KIF2A NFKBID AK4 FHIP1A UBE2W SNX1

Column: IJG2022-9264555.nxml--Potential_targets_of_hsa-miR-15b-5p_AND_hsa-miR-16-5p_AND_hsa-miR-184
Genes (59): CTSH TMEM106A KIAA1549L MPI AP5S1 XKR4 MBD1 RALGPS1 BTBD9 PANK2 SCN3B CD6 ZBTB43 UBE2D3 CNNM2 DLK1 WAPL TBC1D7 PARP15 RNLS GLRX TFRC SUSD6 BEST3 SYT9 MASP1 BRWD1 NCKAP1 GPR63 ZMAT3 AREL1 KIF3B FBXW10B SNX19 B4GALT1 TBL1XR1 PPP2R2B MTA3 CCNT2 TGFBR3 BCL11A FLRT2 ZNF597 SON TMCC3 SOD2 ZNF544 NOPCHAP1 SLC9A7 SLC6A4 ZBTB20 NEK10 JPH1 RAB30 MS4A7 MOB1B NRP2 GFRA1 RBM23
